Source: Rummagene, which extracts columns of genes from supplementary tables. Genes are given as human symbols even where the study used another organism, and not in the table's order.

Genes (51): ACTB B3GLCT BCOR BMP2 BPNT2 C2CD3 CHD7 DDX59 DHCR24 DHCR7 EFNB1 EIF4A3 EPG5 ESCO2 FGFR2 FGFR3 FKBP14 FLNA FLNB FOXE1 FRAS1 GJA1 GPC3 IRF6 KCNJ2 MEIS2 MYMK NIPBL OFD1 PAX3 PIEZO2 PLCB4 POMT1 PORCN PQBP1 PTCH1 RBM10 RIPK4 SATB2 SEPTIN9 SF3B4 SLC26A2 SMAD4 SOX9 STAC3 TCTN3 TFAP2A TGDS TP63 TWIST1 TXNL4A
Column: v1.xml-Table_2-CLEFT_GENE

Paper: PMC7883771
